Gene lists read by software from the paper's tables and supplementary files (Rummagene). Names were converted to human gene symbols, whatever the organism studied; row order is not kept.

Genes (14): CD24, CXCR3, CD38, IL3RA, CCR6, CD4, CCR7, CCR4, CD14, CD19, IL7R, CD8A, CD27, NCAM1
Column: pntd.0008112.s007.docx-0-Ab
Caption: 5 were defined by the Human Immunophenotyping Consortium (HIPC) [44] as shown in Supplemental **S1A Table**  Antibody panels used for flow cytometry (A) and CyTOF (B).(DOCX)  Click here for additional data file

Paper: PMC7082063
